Paper: PMC13614903
Gene lists read by software from the paper's tables and supplementary files (Rummagene). Names were converted to human gene symbols, whatever the organism studied; row order is not kept.

Column: v1.xml-Table_1-Gene
Genes (10): GPD1L KCNE2 KCNE3 KCNE5 KCNJ5 SCN1B SCN2B SCN3B SCN4B SNTA1
